Source: Rummagene, which extracts columns of genes from supplementary tables. Genes are given as human symbols even where the study used another organism, and not in the table's order.

Genes (7): TNF, CXCL10, IL1B, CCL2, HPRT1, IL6, IL10
Column: viruses-15-01292.pdf-0-Gene

Paper: PMC10305654
